Paper: PMC7224294 (part 2 of 2)
Source: Rummagene, which extracts columns of genes from supplementary tables. Genes are given as human symbols even where the study used another organism, and not in the table's order.

Column: 41598_2020_64794_MOESM5_ESM.xlsx-HGSC_case_vs_MC_control-Gene_symbol
Caption: Supplementary Table 6
Genes (1159): BBOX1, TFF3, GNG12, MYO3A, SLC44A4, YBX2, PEA15, PKNOX1, KIFC1, NID2, SH3TC2, OBSL1, MED12L, TRIM2, FUT6, FADS3, DIO1, NAGLU, SCARB1, B3GALT5, BUB1B, IL20RA, STEAP2, ARHGAP39, ZNF454, C3orf52, SEMA5B, FRY, CACNA1B, ACSL5, CCPG1, CRYM, NBL1, PDGFRL, EEIG1, FAM177A1, FNIP2, DSCAML1, ABHD2, DAAM2, TRADD, MET, SACK1E, MAPK15, SCARA3, MS4A8, PYCARD, TTC39A, IL23R, ARHGEF2, FA2H, HEY2, CRB2, KDELR2, AIF1L, WRNIP1, PLAGL2, LRRFIP2, PTPRQ, HUNK, SH3RF2, SLC6A13, HGD, ALK, RFX1, ZCCHC14, UST, FAM110B, SLC38A11, RDH12, RNF24, GNA14, TRAIP, HPGDS, RERG, F5, GREM1, ARHGAP42, SALL2, GABRG3, ABCC12, ANKDD1B, PLA1A, CREB3L1, USH2A, RIC3, RPS6KA1, TPD52L1, EPHA6, ATP13A4, PRKCQ, ALDH5A1, EEIG2, NOX4, BRI3BP, TIAM2, SFTA2, RXRG, ARL14, TNFRSF19, SLC45A3, ZDHHC3, DMKN, HTR3A, GCLM, METTL8, GRID1, SIGLEC15, ZG16, CAPN8, CHST5, ADAM17, RAB6B, SPINK4, SLC22A23, NRG1, PDCL2, FDFT1, TRIM58, KRT5, LRRC1, UAP1, KSR2, EDARADD, APCDD1, PPFIBP2, PRKAA1, CDH22, COL25A1, LFNG, SH3RF1, SH2D4A, TIAM1, RPP25, SLC3A1, DRC1, UGT1A10, IL20RB, KIAA0753, MNX1, FOXP1, XPO5, PKN1, LDLR, CADPS, ALDH1A1, MYEF2, ADCY8, TUBB, EDN1, SERPINA1, CCL24, SHROOM3, SLIT3, SLC6A20, TNFRSF10B, ABHD12B, MAST2, CLU, CMBL, PFN2, BNIPL, ANKRD33B, GPR156, FBP1, MALL, SEMA4G, DOCK3, SPATA13, SPIB, ERBB4, PTK7, WSCD2, ADGRA3, FGFR2, OSR1, GLDC, FGFR4, MTCL2, CENPH, FLOT1, MYH14, SHROOM1, LMO3, EHD3, PTCH2, F2, TRIM15, COLEC10, BCL11A, MUC19, MFGE8, FXYD3, RXFP1, MOGAT2, SNX31, MYO7B, BATF, SLC12A1, PTPRE, F3, ESRRA, TGM3, TFF1, CDHR5, TSPAN3, SNAP23, NCEH1, VNN2, KHK, NLRP4, EFCC1, MYO1E, ZNF90, NOSTRIN, C1QTNF1, FGFBP1, CSAD, CPS1, LCOR, VSIG2, CDH2, SMAGP, NOS1, BLNK, PAPPA2, EGLN3, TRABD2A, LMO7, ROR1, GNA11, TMEM220, CRTAC1, PDE1A, TBL1XR1, SERPINI1, EVA1C, CDH18, GALNT10, REG4, LDAF1, ABCG8, SLC18A1, SDC1, WIPI1, SLC13A4, BCL2L15, PLAC8, GLYCTK, HEYL, ARHGEF19, ABLIM1, PDZD2, EPB41L4B, IRF2, ABLIM3, ZNRF2, HHIP, CFDP1, EZR, PHACTR2, PLA2G12B, ADCY10, IDH3B, IGSF9, ELF1, DCPS, KCNK2, PIWIL2, RTKN, NHP2, CACNA2D2, LPAR3, CYSTM1, CEP164, CLDN11, GALM, RIOK1, AHCYL2, CMTM7, KCNIP3, PTN, SRC, NXT1, CEP131, RRM2, DDC, APPL2, TMEM185B, ERRFI1, EBF4, SLC17A4, SREBF2, ADGRL2, PIK3C2B, MYO6, TSHR, ASB13, RNF212, TMTC1, FHL5, CLVS1, MTMR7, CACNA1E, SLC15A1, C12orf75, C1orf116, TGFBR2, KCNE1, CD109, ERI3, SORCS1, HSF2BP, MYH3, ACOX1, KCNQ5, RCAN1, RBMS1, DNMBP, CLPB, ZIK1, NTN1, CCDC68, DST, FYN, XXYLT1, PLEKHA6, DCLK2, MYRF, GNB1L, PDZD8, HYAL1, PHF19, SYTL2, DAB2, LGR6, RYR1, XPNPEP1, CCDC24, LGALS2, UVRAG, LASP1, ANXA13, ADAMTS20, LEF1, LRRN2, SLC51B, AKAP7, LINGO2, STOM, TOMM20, PKDCC, MUC13, NEDD4L, ADRA2A, VRK1, IL1RAP, ZNF251, PDXDC1, EXOC6B, HHLA2, LRRC28, RASGEF1C, GAK, DNAH17, STX18, C4BPB, ZNF692, WT1, RASSF9, SYCE2, CLMN, ACOXL, TRIT1, SPEG, ADRA1B, GPT2, DHRS7, AQP4, SULF1, IRF4, PDYN, GNE, ISL1, DDX39A, SCN2B, TMEM163, NCMAP, ACO1, PTPRG, ADIPOR2, PIWIL4, CYP2S1, DESI1, TSNARE1, BCL11B, PRPF6, DSTYK, AARD, ANXA2, CAMK2G, MEGF6, RABGAP1L, KLHL3, VIPR1, BTBD16, DPP6, STON2, CTNNA2, GREB1L, DEGS2, CYP11A1, LIPC, LINGO1, S100A10, STAMBPL1, GPA33, GABRB2, ZBTB42, SAMD5, IL32, ITGA6, GOLM1, ARHGAP18, UTP23, EYA4, PTPN14, ANKFN1, FILIP1, GINS4, NT5DC2, SIVA1, NEK6, CELSR2, HSD17B11, PRKCA, RSPO4, TMEM229B, FAM107A, BRME1, GLI3, ANXA4, SLC26A3, OBSCN, ATP2C2, STAG1, MORN1, AKAP1, ZFPM1, NHSL1, SOCS3, SLC24A3, LGALS3, PRKACB, PDZK1, FGFRL1, RBM47, SLC44A2, SMAP2, NELL1, SDCBP2, PCDHB8, TUNAR, TNIP1, SLC30A10, DNMT3A, SLC5A1, CEACAM21, ACBD6, FBLIM1, SOX11, TMC1, ITPR1, FOXI3, ANKS1B, PLEKHA7, SNCG, CNTN5, KHDRBS3, RARG, CACNA2D3, THSD4, SLC41A2, SCUBE1, SLC67A1, PTPRK, ZNF503, MYL12A, ME1, TCP11, FYCO1, DOCK5, KCNJ3, DAPL1, CPD, BCAM, ARRB1, CHDH, GAB1, DAPK2, CDYL, GCOM1, TUFT1, TRAK1, ADGRV1, GCNT3, GRIK3, PTGDR, GOLIM4, SLC9A1, CENATAC, GPR160, PCDHB1, SLC25A37, S100P, FCAMR, NCS1, CXXC5, VASP, IL18, TRPS1, MYO5B, SCN1A, SCIN, ATP1B1, REST, PAK6, EPS8L3, DNMT3B, CCDC125, ITPKB, ST6GAL1, TTLL6, FMO2, GJC2, GAB2, PHKB, RAB3B, CLDN12, LY6G6C, TMPRSS2, TRIP4, FCGRT, CSTA, TMEM169, SPATS2L, GJA8, CHERP, ATPAF1, TCF7L2, NADK, OGDH, PUF60, CORO2A, TNFRSF11A, ASAP1, ADGRL3, TEAD4, IQGAP2, KLHL14, BCL6, PLD1, NR5A2, ATP10B, SCNN1D, FERMT1, TDRD5, PRKCI, SYNJ2, NPC1L1, ZNF835, CIDEC, RAB11FIP1, CELF4, HOXD4, SERPINB6, KPNA7, CTSE, SHB, SNRPB2, FUT4, CLINT1, EXOC6, MSH2, ITPR2, TENM3, BACH2, SYNJ1, DTNA, ZFTRAF1, SCOC, TRPV2, PTPRS, MCU, CLIP2, INSC, RAPH1, SSTR1, VANGL2, FLNC, ZDHHC7, SMPDL3A, OPCML, ZG16B, SPTLC2, AJAP1, ADRA2C, FBXO21, SORBS2, LRP8, TATDN1, RFFL, GMDS, ANO10, PHGDH, SCAI, FNBP1, MBP, CACHD1, RAD21, ARHGEF10L, MGLL, AKAP13, RAVER2, SHISA9, TOLLIP, EDEM3, GPHN, GSDMB, VDAC1, PAQR8, QTRT1, PRSS22, CTXN2, EFHD2, IMPA2, NMNAT3, RASSF3, FXR1, TPD52, ADARB1, GPR35, LRRC7, SYT2, USP28, HIP1, NAT2, CLCF1, RNASEH2A, PDE6B, SLC9D1, LRCH1, CLDN15, PAPSS2, RAB27A, VTN, CAPN2, KIAA1328, HS6ST1, SNAP25, FAM124A, SESN1, ARHGEF16, GLRX, ATP2B4, LAD1, LYPD6B, FABP1, PTP4A3, PNOC, GPRIN3, CHI3L1, RBP2, CRIP2, BOC, PPP1R12B, MTA1, KCNN4, CDC42SE2, MEOX1, HNF4A, AMZ1, CCDC102A, MDC1, CAP2, ETFA, ZNF343, TBXAS1, ANG, BEND3, IL11RA, ABO, SLC9A2, CADM1, DNM2, UBE2T, ASPH, SORD, DCUN1D2, ALDH2, CTDSPL, ADAP1, NR0B2, CFB, PCDHB11, CPEB4, STX3, ARHGAP12, RNF157, PAG1, CIT, KANSL1, DPP10, TACC2, KCNA4, ANKEF1, PRDM6, DOC2B, BICD1, URB2, KANK4, FARP2, LGALS4, CCDC6, PRKAB1, CPT1A, EPN2, NDNF, TMBIM1, INTS3, STXBP4, BMP7, MEGF11, ODC1, TMEM51, ANTXR2, MYRFL, MYOZ3, MEP1A, TMEM213, PRR15, CHCHD6, LNX2, TMEM171, CASP3, SEL1L3, MELK, ZNF423, NR1I2, CAPN5, DLGAP5, UCHL1, MXD1, HNF1A, GPRC5A, WNT2, ASS1, ALX4, ATP1A1, ERO1A, TOP1MT, SUCNR1, SLC1A1, PRELID2, CDH1, LMTK2, COL26A1, ADGRG6, BCAT1, CD302, NPSR1, NUAK2, CNTFR, TLDC2, RIF1, IRAG2, ABR, SGCG, BCL2L11, SLC9C2, PCDHGA8, PDE8A, HSD17B2, GALNT7, PPP1R3B, C11orf86, TIMCC, MYOM1, NREP, GSDMC, BARD1, RAB37, LPAR6, GRID2, ECHDC3, NDST3, ZNF578, RNF141, FANCG, GIPC2, DQX1, ZNF382, EPB41L1, NXN, STX12, CDR2, S100A1, MVP, GIMAP2, IGFBP4, UGT8, MAPK8IP1, CDHR2, SLC6A11, GABBR2, RNF144A, LIPH, SOX9, SPOCK2, ACSS2, PACSIN2, CAT, FLVCR2, DGKA, ABT1, CAST, TESC, DACT2, DUOX1, PPP3CA, FAM178B, ATP6V1B1, MARVELD3, LAMC1, PROX1, ENG, ARHGEF17, KLRG2, PLCL2, PCDH9, TIGD7, CUX2, SEMA4C, PLEKHG6, CDCP1, LYPD1, CCDC38, UBXN8, KCTD1, CHRNB1, CD2AP, HMGCR, MOCS1, COL23A1, MTMR11, DCAF8, ARHGEF38, IL1R2, VWCE, DEGS1, CPEB1, RIGI, TULP3, ZBTB18, TPM4, PRKCE, STK35, SULT1C2, SLC4A4, DOK7, INPP1, NPY2R, SPX, NT5M, TMCC2, CCR9, THBS3, COL22A1, ASL, CADM3, CLDN16, TMEM108, ZNF891, TCF15, DAP, POLK, ZNF512, NKD2, ZHX2, LIX1, DTD1, SWAP70, CTTN, MKRN3, SCAMP2, PEAR1, SLC2A2, SYNDIG1, MAP3K5, GPR37, DCBLD2, LUZP1, FRYL, NEK3, VNN1, ZNF696, TMEM181, AQP10, MPST, ENPP6, ENC1, ZBTB5, EPHX2, ADTRP, PPP1R36, IRF8, LEMD2, PHLPP1, MAPRE3, MTUS1, MSLN, ADAMTS3, PARP15, SLIT2, HEXB, FGD6, GLS, CANT1, DGAT2, LPIN2, UEVLD, PBX1, MAP3K13, ZSWIM6, RAC1, SLC7A7, LNX1, KCNK9, KBTBD11, GRK5, CTXN1, RIPK3, ARHGAP27, PIGR, SLC37A1, PROC, CACNB1, VPS37B, WASL, TGIF2, ACVR2B, MAPRE2, SLC39A14, ESR2, LPCAT3, ZBED2, MYO1D, SUCLG2, GPR161, MMP1, DUSP3, NTNG1, KCNQ1, FER1L6, CTTNBP2, EPS8, GPX2, PXYLP1, GPRC5B, ZFAT, HPGD, FOLR1, ERGIC1, NDRG4, ISG20, TTYH1, CACNA1C, EEPD1, PPP2R2B, CASR, BCL9, SLC28A1, PCCA, MYH10, FOXA3, CD36, COLEC11, HMGA2, AP1S3, TEC, PRDM11, SMIM14, PRDM15, MEX3A, DDAH1, TRPV3, DMXL2, MRPL3, NRCAM, GSAP, CES2, AMACR, BMF, NUDCD1, NR1D1, ZNF572, PFKFB2, CHD7, NPAS3, GATA4, DRC11, STIM2, TMOD1, CALN1, MACC1, SYNPO2L, GFOD1, ABCG2, MST1R, UBE2E2, SLC39A5, CRYL1, TNIK, WWP2, ST8SIA5, IQSEC3, FZD4, CHODL, KDM2B, SNRPB, CLDN22, RBFOX1, NRM, PPM1L, TMEM87B, APOBEC1, ERN1, ANKRD65, XDH, RBM38, TM9SF3, LRRC55, C2orf72, CHN1, RD3, HEATR1, PLS1, ZNF618, ITIH1, CDX1, SFRP2, TRIM71, IL17RE, SERPINA4, SEMA3F, ABCC4, RCN2, SCN9A, ITPKA, COTL1, BNC1, EMX2, RPL39L, INSR, CCDC47, BAIAP2L1, FLNB, DNAH14, B4GALNT3, HNMT, SMAD3, CD44, GATM, ARL4C, TGM1, TRIM31, RAB5C, TMC5, ARFGEF3, KCNMB2, MYO18A, LMNTD1, SLC6A15, XKR4, LAMA5, SGK2, PAFAH2, EME1, ADD3, MGAT4A, LAMP3, TBC1D2B, DNM3, CYFIP2, CDC42EP5, THRSP, SCGN, VANGL1, OSBPL1A, PLCXD2, NAT8, YEATS2, NFKBIA, SLC39A11, P4HB, FGF18, PELI2, CCRL2, ERC1, DOK4, MGST2, SH3BGRL2, HABP2, PHACTR1, CDH6, WNT10A, CMIP, CDH26, RIMS4, SLCO3A1, ERICH5, TMEM63A, ZNF48, PLBD1, ID4, DIAPH3, XPR1, SSH2, SPTBN1, WDR91, RFC3, TMED6, AJUBA, TANGO6, SLC7A9, CNTNAP5, DUSP2, CYTH1, BTNL8, B3GNT7, LONRF2, PCDHB6, ADD2, CLRN3, FAM81A, KIF13B, SIDT2, INA, VILL, ABHD3, KITLG, KIF16B, CSMD3, LZTS2, MEIS1, RYR3, RHOD, DGKG, MIA2

Column: 41598_2020_Article_64794.nxml--Gene_symbol
Caption: the coca R package with the RNA-seq, DNA methylation and CNA data (Supplementary Fig. 2)**1**  Integrated RNA sequencing, DNA methylation and DNA copy number alteration(CNA) analysisCCC case vs MC controlFAM20ALAMB1EC case vs CCC controlCLMNHGSC case vs CCC controlCACNA1ACACNB1CELF4COL14A1EBF4EHFHMGA2IDH3BKCNMB2LINC00578MAPK4MEIS2MTBPMYLK2NRSN2PDYNPPP1R1BPROKR2RASSF2RPL22L1TP63ELP3HGSC case vs EC controlAARDCCNE1CTCFLLINC01532RBM38RSPO4UQCRFS1URI1PDE8BHGSC case vs MC controlANKS1BCOLEC10EGFEM1PKCNMB2-AS1MYEF2RBFOX1SNAP25STON2SULF1TSHRTGFBR2
Genes (41): UQCRFS1, SULF1, CELF4, URI1, EBF4, ELP3, TSHR, STON2, PDE8B, CTCFL, SNAP25, RSPO4, RASSF2, RBM38, AARD, RBFOX1, ANKS1B, COLEC10, TP63, CACNB1, RPL22L1, IDH3B, NRSN2, MAPK4, COL14A1, MYEF2, KCNMB2, EHF, MYLK2, LAMB1, MTBP, CCNE1, TGFBR2, CACNA1A, CLMN, MEIS2, PROKR2, PPP1R1B, FAM20A, HMGA2, PDYN

Column: 41598_2020_64794_MOESM2_ESM.xlsx-EC-Gene
Caption: Supplementary Table 1
Genes (531): PLEKHS1, PRKAR1B, PCDHA1, ELP3, KCNT2, KALRN, PDE1C, SELPLG, SGK1, GDF15, DENND2B, METRNL, ABLIM1, PHYHD1, SLC1A2, CDH11, AGBL1, MGAT4C, NLGN1, P3H3, PRR5, MASP1, GALNTL6, CABCOCO1, ATP13A4, AKAP13, ARHGEF18, LMO3, HDAC5, GLI3, IRAG1, DSG3, N4BP2L1, ELAPOR2, PALLD, PPFIA2, GNG11, SFN, MAP7, TRPC7, LETM1, ZDHHC7, RPH3AL, SPSB4, CDH10, AOPEP, PFKP, ARB2A, CNPY4, FGGY, SLC45A4, RORA, ABCA1, ADORA1, RGS10, TGFBR3, CNKSR3, PPP4R1, DMGDH, MITF, NCOA7, SKI, CELF4, PCDH9, KLHL21, SLC25A13, SDC1, MLH3, GMEB1, PRUNE1, RNF216, FYB1, SERPINB7, MACC1, GNG7, OR2G6, PRKAG2, FRMPD2, GNA13, SMAD3, ADCY2, DPF3, NCBP3, PSAP, ASL, PDZRN3, MACROD2, COLEC11, MYO5B, CREB3L2, VTCN1, SLC26A1, SCD5, SQSTM1, ILRUN, DCDC2, NAV2, MET, METTL9, SLC51B, SHISA5, PKNOX1, PRKCZ, ANKRD6, RASA3, ALDH3A2, TIMD4, SVIL, ATXN1, CAMK4, RIN2, STEAP3, SLC6A12, GLIS3, IRF3, FMNL2, KATNIP, VCL, PCCA, MEGF11, HPS3, CADM1, PTPN14, SLC16A3, MTSS1, PALMD, PIBF1, SALL1, NOTCH1, B4GALT5, OBP2B, GRAMD2B, WNT9B, CACYBP, TMEM51, XRCC3, NPNT, AKR1C4, DOCK2, FABP1, HK3, FERMT1, ACP3, PPP1R9B, DTNA, NECAB1, AKR1C8, ANTXR1, GRIN2A, SDC2, BABAM2, GXYLT2, MYOF, R3HCC1L, ZNF277, MYO9B, DSCAML1, TCF7L1, JADE1, PANX1, TRIO, ANKRD29, LARP1, ASAP1, SLC22A23, ARHGAP45, KY, SH3PXD2A, ZNF827, ADGRV1, FRMD8, EHF, RUBCN, SCN9A, RAD51B, GSR, PTK2, ZFPM2, MRI1, CLEC16A, AK7, FHL2, MECR, TAS1R3, GABRG3, RNF186, URB1, LAMC2, TJP1, KCNAB1, SERPINB10, FAM107A, TTC39C, MAN2A1, NFE2L2, RAI14, OR8A1, CDKAL1, DDHD2, PLXNC1, NRG1, IGDCC4, ACTBL2, GALNT17, SCIN, NTF3, TLL2, MSI2, TGIF1, STON1-GTF2A1L, SHB, PRKG1, PTPRD, KCNH8, GABRB2, CRACD, PUS10, SHANK2, C12orf56, PDLIM1, IKZF3, INPP4B, DGKI, SMPDL3A, PRKAB1, CD1B, SYNE2, ELOVL6, SLC20A1, PCDH17, ZBTB20, EPHB1, LSMEM1, TYRP1, INPP5A, SCN3A, PIK3C2G, RAD23B, STMN2, CASP7, RAB11FIP1, GNAO1, CUL2, LAMB1, FAM20A, ABCA4, SYNGR1, HDAC4, CHN2, PDE7B, CDK6, GALNT2, SLC16A12, CCSER1, OGG1, MROH2B, ALG14, MTOR, SUFU, SYNDIG1, KIF25, FSTL4, TNR, RANBP3, RRAGD, POC1A, MAML2, ANKFY1, SH3BP4, CLMN, SMARCA4, CLEC7A, TSHZ1, SEMA6D, SIPA1L3, PARD3B, GRM1, ABLIM2, SLC16A4, GAB1, KCNK5, MAB21L3, PLEK2, IQCJ-SCHIP1, LHFPL2, MTUS1, C2CD3, PLPPR4, DIP2B, LIMS1, MB21D2, NKAIN3, LHFPL3, LRP1B, NCS1, SCG2, TNFSF8, SEMA4A, NGEF, TREH, BACH2, KCNIP1, PRDM5, VCF1, APELA, MOB3B, BCAS3, TFEC, RSPO4, HYAL4, MAP3K20, KCNQ5, ANKS1B, GPM6A, DPYSL2, SPAG17, GASK1B, DGUOK, FBLN1, KIRREL3, FGD6, ZNF608, ANKRD40, RAB11FIP5, NRG3, CRISP2, BTBD3, CHSY1, SRCIN1, PDGFRB, IMPA2, HIVEP3, HOXB7, PRKCA, PMEPA1, GCOM1, SH3RF2, FBXL13, DPP10, FILIP1L, CNGB3, FCRL1, DIP2C, SBF2, HSD11B1, CEP20, KCTD1, CIT, RREB1, WWTR1, NPFFR2, ESPNL, WDFY4, CHL1, LRRC27, TSPAN5, DCBLD1, KCNJ3, PSME3IP1, PLXND1, SYT1, ETFBKMT, FERMT2, ZDHHC1, HP1BP3, P3H2, GALNT11, PPP1R21, S100A10, ZMAT4, KAZALD1, ARID1A, SORL1, DYM, PLXDC2, PITPNM2, SLC39A2, APP, DACH1, AP2A2, PKDCC, METTL5, CCDC88C, TSKU, KSR2, ASS1, TSPAN9, LRRC7, EMSY, SLC22A5, CLASP1, AKAP7, CDH19, SERINC5, TCIM, MACROD1, ARMH1, SYNPR, ITM2C, DIAPH1, TMEM132B, SNRNP48, MMP20, HLA-DMA, GLI2, FOXP2, MAP4K4, BAG3, SPATS2L, CCDC51, PTPRN2, LRRTM4, STAU2, GPR39, HERC1, KIZ, SNED1, IFFO2, RAPGEF1, ABI3BP, CPA6, GRIK3, COBL, ENC1, TIMP2, CFAP54, STAT4, CHST6, VWA7, CNST, TSEN2, MGLL, WDR88, PALM2AKAP2, CCDC17, YWHAZ, PPP2R2B, CACNA2D3, LRRC8D, BTNL9, PDE4B, KSR1, WDR49, FAM178B, WBP11, ZHX3, SLC3A1, TENM4, ARNT2, RXRA, MCF2L, ABTB3, FANCD2OS, PHLPP1, ASAP2, ITGBL1, MEGF6, CPS1, GABRP, CMIP, FRMD6, COL23A1, PTPRG, CAMTA1, CSNK1G2, MTERF2, CCN4, SH3BP1, CCSER2, TMEM139, FLNB, KDM4B, GRM5, ANKRD55, MRPS27, RERG, GALNT18, GAS7, TNFAIP6, FURIN, MAPK4, CCN1, LSM4, SNX29, EYA2, PPM1L, STXBP6, GABBR2, ZNF804B, NAV1, SEMA5A, CDH3, UNC5B, NOS1AP, CHEK2, XIRP2, TPST1, FHOD3, SRD5A3, SLCO1A2, ANKRD11, TOX, LRRK1, PEBP1, MIOX, CPQ, GNG12, TSTD2, VEZF1, FXYD4, PAFAH1B1, SAMD12, HSPB3, CTSB, AFAP1, WNT5A, ARPP21, ACACA, ZNF592, NTPCR, SPRY1, TBCD, PBX3, CLCN6, LMTK2, EYS, THSD4, CELA2A, SPSB1, CUBN, RANGAP1

Column: 41598_2020_64794_MOESM2_ESM.xlsx-MC-Gene
Caption: Supplementary Table 1
Genes (157): TBCD, GREM2, CNTNAP5, SNTG2, COL22A1, BRSK2, AZIN1, BAIAP2, DNER, TCERG1L, WDR33, CHLSN, QTRT1, SNED1, RGS9, ABR, SUSD1, DDA1, CDH18, CYP7B1, KRTAP13-3, PRTFDC1, CPD, JAKMIP3, SIAH1, RECQL5, NGF, DGKI, SCGB3A1, LRRC4C, TMEM168, RAD51B, BABAM2, ZNF827, CARM1, TBC1D5, FBLN1, ALKAL2, GALNT9, PRKAG2, AUTS2, FOXJ3, OBSL1, RADIL, PLPP3, MBP, BCAR3, SCD5, TECPR1, HMCN1, TMEM178B, MEOX1, DCHS1, DYNLRB1, MFAP5, RBM47, KNDC1, PRMT8, SLC47A2, AP2A2, NCKAP5, CEMIP, RCC1, PRPF39, NCOA6, SPAG17, TPO, SMG1, COL17A1, SH3GL1, SCMH1, ZNF696, HPSE2, OPCML, CYFIP2, WWP2, REEP6, MPHOSPH9, AMN1, ELF3, NAPEPLD, ZFHX3, NRG3, PTPRK, APBA1, MINK1, LGR5, ITPR1, MAPKAP1, TPRG1, PFKM, BTAF1, INF2, MAD1L1, PPP2R5E, LETM1, MAP4K3, RORA, PLGRKT, TPD52, FMN2, ERI1, ZNF423, WDR25, RRAS2, CRKL, ENOSF1, HK1, TSPAN5, BRCA1, PAK5, MUCL1, CPM, MTHFSD, SLC6A19, EPB41L1, USP25, CELF1, PNPLA7, PDE6A, XKR6, DHX34, RD3, TAFA5, IQGAP2, IZUMO1, PDIA5, MON1A, NEGR1, KALRN, TNFAIP2, ATP2A2, BCKDHA, TSPAN14, RBFOX1, ITPR3, ANTXR1, CABLES1, HTRA1, NRG1, RNASEH2A, FCHSD2, ZNF787, INTS3, DLGAP2, COA1, GFRA1, MGMT, FOXK1, FOXN3, COL4A2, VEGFC, SH3PXD2A, MEF2C, GLIS3, CCDC6, GAS7
